Paper: PMC12891905
Gene lists read by software from the paper's tables and supplementary files (Rummagene). Names were converted to human gene symbols, whatever the organism studied; row order is not kept.

Column: mmc3.docx-0-Antibody
Genes (9): ACO2, BAX, CYC1, GAPDH, GLYR1, MPO, NDUFV1, SDHA, SDHB
